Paper: PMC7758888
Gene lists read by software from the paper's tables and supplementary files (Rummagene). Names were converted to human gene symbols, whatever the organism studied; row order is not kept.

Column: ao0c03088.nxml--gene_name
Caption: Among the **5**  Proteins with Decreased Expression and Upregulated Ubiquitination LevelaPUM1TARDBPKCT2STAT3CDC123POLR2LTEX264SLFN11UTP18UBE2CSCDMYBBP1ATIMM8BGNL3PCLAFPOLR2B
Genes (16): C5orf15, CDC123, GNL3, MYBBP1A, PCLAF, POLR2B, POLR2L, PUM1, SCD, SLFN11, STAT3, TARDBP, TEX264, TIMM8B, UBE2C, UTP18
